Gene lists read by software from the paper's tables and supplementary files (Rummagene). Names were converted to human gene symbols, whatever the organism studied; row order is not kept.

Genes (88): TNFSF4, ICOSLG, ICOS, HLA-A, NRP1, KIR3DL2, KIR3DL3, BTN2A2, PVR, KIR3DS1, KIR2DL4, TNFRSF8, KIR2DL3, HLA-F, CEACAM1, CD226, HLA-DRA, TNFRSF12A, VSIR, KIR2DS2, PDCD1LG2, CTLA4, SIRPA, TNFSF14, KIR2DS4, KIR2DL1, CD244, CD27, HLA-DPB1, HLA-DRB1, TNFRSF9, HLA-C, KIR2DL5A, TNFSF18, BTNL3, HLA-DRB5, BTLA, CD200R1, CD96, TNFSF9, CD48, TDO2, CD209, HLA-DPA1, TIGIT, HAVCR2, CD160, CD40, TNFSF15, HLA-DOA, HHLA2, LAG3, KIR3DL1, HLA-E, HLA-DMB, NECTIN2, HLA-DMA, TMIGD2, HLA-DRB3, KIR2DS3, LGALS9, TNFRSF18, HLA-DOB, BTN3A1, IDO1, HLA-DQA1, TNFRSF25, CD70, CD47, TNFRSF4, BTNL9, KIR2DS1, BTN2A1, KIR2DS5, HLA-G, CD274, HLA-DRB4, CD276, CD44, CD200, KIR2DL2, LAIR1, VTCN1, ADORA2A, IDO2, CD40LG, HLA-DQB1, HLA-B
Column: peerj-11-14668-s002.xlsx-Sheet1-PDCD1
Caption: A total of 91 immune checkpoint-related genes (ICGs) were identified through a literature search (**Table S1**)  Immune checkpoint-related genes  Click here for additional data file

Genes (65): CD200R1, IDO2, BTN2A2, PVR, CD44, CD70, KIR3DL2, KIR2DL5A, CD226, TNFRSF4, TNFRSF18, LAG3, LGALS9, TNFRSF12A, TNFSF4, TNFSF15, TNFRSF8, CD244, HLA-DQB1, KIR2DS3, KIR3DL1, HLA-DRA, PDCD1, KIR2DL4, TNFSF14, NRP1, KIR3DS1, KIR2DS5, TNFSF9, CD274, HLA-DMB, ICOSLG, CD276, KIR2DL3, HAVCR2, PDCD1LG2, HLA-DRB4, TNFRSF25, ICOS, HLA-G, BTN2A1, HLA-DRB3, KIR2DS4, TDO2, KIR2DL2, HLA-F, HLA-DMA, SIRPA, KIR2DS1, HLA-DOB, CD209, HLA-A, KIR2DS2, NECTIN2, LAIR1, KIR2DL1, BTLA, HLA-DQA1, BTNL9, CD48, CD40, CD40LG, TMIGD2, CD27, TNFSF18
Column: peerj-11-14668-s002.xlsx-Sheet4-ADORA2A
Caption: A total of 91 immune checkpoint-related genes (ICGs) were identified through a literature search (**Table S1**)  Immune checkpoint-related genes  Click here for additional data file

Paper: PMC9838204
